Source: Rummagene, which extracts columns of genes from supplementary tables. Genes are given as human symbols even where the study used another organism, and not in the table's order.

Genes (6): IL6, BCL2, EGFR, AKT1, TNF, MMP9
Column: Table1.docx-2-Exposure

Paper: PMC13586020
